Gene lists read by software from the paper's tables and supplementary files (Rummagene). Names were converted to human gene symbols, whatever the organism studied; row order is not kept.

Genes (23): FNDC1 NTRK2 CXCR6 FOLR2 CD14 MMP11 STEAP4 FHL5 CSF1R EFNB1 MCAM PTPRS CXCL12 EPHB6 MYH11 EREG CXCL16 NCAM1 HLA-G LGI4 NTRK3 CSF1 LZTS1
Column: 41586_2023_5869_MOESM10_ESM.xlsx-Sheet1-Target_gene
Caption: 10–16 μm using a cryostat, placed onto SuperFrost Plus slides (VWR) and stored at −**8**  Probes used for multiplexed RNAscope smFISH

Genes (257): VEGFA ADM2 CCR3 DPP4 RELN NLGN1 RAMP3 THBS1 COL6A1 BSG LGALS3 SIRPA PLXNB2 UNC5D EPHA3 JAML ANXA1 FGF2 DLK1 COL4A2 TGM2 APOE ERBB2 GDF11 WNT5A SEMA4A CLSTN3 ESAM EGFR CADM3 TNFRSF21 CMKLR2 COL6A3 ATP6AP2 CEACAM1 EPHA1 PTPRD UNC5A COL9A3 PRL NRP2 WNT11 EDN1 EREG FLT4 GJA5 IGFBP3 PVR EPHB3 COL9A2 TENM4 CCL5 CD2 RNASET2 PTGER3 NECTIN1 SEMA3E TGFB1 EPHB6 JAM3 TGFB3 LEP CXCR6 S1PR2 ADGRL1 PDGFA PGR FGF1 TNFRSF10A IFNGR1 TNFSF14 HLA-G COL5A3 COL6A2 FTL UNC5B ADORA1 JAM2 TACR1 FRZB PIGR ERVH48-1 CD36 DSG2 SPP1 TNF CCR1 MERTK RORB COL4A6 PTPRF TGFB2 HLA-E BTC GJA1 COL5A1 COL21A1 HLA-C SFRP1 PTPRC GH2 ANGPT2 FN1 EFNA3 ADGRL2 GAST WNT3 CD226 COL1A2 COL19A1 LRPAP1 ADGRL3 NOTCH1 CCL3L1 SLIT2 POMC SELE NTS ADGRE5 LILRA4 LTA WNT4 TACR3 VTN ERBB4 ADORA2B LAMC1 DAG1 CD40LG WNT2 APLP2 XCR1 COL4A3 COL5A2 CXCL12 KISS1 THY1 COL14A1 FPR3 PLAU TEK COL12A1 CADM1 NOTCH4 COL17A1 IGF1 IFNG CLU TAX1BP3 TNFSF12 EFNA5 CSPG4 NGFR LAMA3 ICAM3 OPRM1 EPHB2 COL4A1 TNC EPO RBP4 WNT3A CCL3 NGF AR NECTIN2 TIGIT PTPRS OPRK1 TNFRSF10B VCAM1 COL26A1 DSC2 NRXN2 COL18A1 ADGRE2 EFNA1 KLRB1 APP SFRP4 COL24A1 PLXNC1 NOTCH3 VASN COL28A1 PDCD1 SEMA7A F11R LGR4 DSCAM COL8A2 EPHA4 COL1A1 LRP5 CXCL11 ERBB3 COL16A1 COL11A1 LTBR WNT9A BDNF LRP6 CD99 AGRN NOTCH2 CDH5 CDH1 PTGER2 COL27A1 MPZL1 FBN1 NRP1 TNFSF10 WNT7A PLAUR CD96 SELP ABCA1 PLA2G2A ADORA3 NRG3 CD55 CD46 EFNB2 TREML2 PRNP CD80 COL15A1 LGALS9 COL6A6 ACKR2 FLRT2 COL7A1 FGFR1 LAMA2 COL4A5 COL3A1 CD47 FTH1 CSF1R CD74 EPHB4 PROC CD6 NTRK2 SDC1 PTGER4 EPHB1 EFNA4 FLT1 DLL1 HLA-F GPR37 JAG1 RSPO2 COL4A4 EPHA2
Column: 41586_2023_5869_MOESM9_ESM.xlsx-A-gene_a; 41586_2023_5869_MOESM9_ESM.xlsx-B-gene_a; 41586_2023_5869_MOESM9_ESM.xlsx-C-gene_a; 41586_2023_5869_MOESM9_ESM.xlsx-D-gene_a
Caption: Trophoblast interactions enriched by microenvironment (ME) using CellPhoneDB – see Supplementary Table Guide for details

Genes (247): CXCR4 NRXN3 CD93 LIF ADGRE5 IGF1R APP CLSTN3 GDF6 BMP4 TEK DLL4 GRIA3 BMP2 NECTIN1 PRLR BMP7 IL1RAP ADORA1 WNT6 ALCAM ROBO2 BMP6 EFNB1 PILRA ADGRL3 EPHA4 SEMA7A PGF GRIK1 JAG2 GDF11 MRC1 VEGFA GRIA4 CD276 PPARG VASN OSM IL10 SORL1 SFRP4 NECTIN3 GJA5 TNFRSF10D ADORA3 RARRES2 KISS1R OPRK1 FGFR3 NTF3 PPIA EFNA3 EFNA4 MPZL1 ADGRG1 GDF7 SEMA4C APOA1 CYSLTR2 VLDLR CCL13 NTN1 ENTPD1 MC1R LGALS9 LPAR2 NTN4 LRFN5 TGFA PLXNA4 CYSLTR1 ADGRB2 CD22 GRM5 ADORA2B CD24 GHR ANGPT4 PTGDR CCL4 EPHB3 NECTIN4 IL7 EPHA3 ESR1 CSF1 SLC1A5 JAM3 DSC3 CCR1 RORC CCL5 NECTIN2 GLG1 CCL26 PDCD1LG2 OPRM1 LEPR BDNF MTNR1B IL1RAPL1 GJC1 FRZB IGF1 NR1H3 P4HB IL1RN TGFBR3 HBEGF LTBR WNT7A EPOR ADGRG6 FLT1 CD96 FGFR2 KLRC1 CCL7 XCL1 BTC FPR1 CXCL12 TAC3 LGR4 CCL2 AR EDNRB NCAM1 NRXN1 GRM7 LILRB1 REN CHRM5 VSIR CD80 TLR8 TNFRSF1A TMEM219 PPARD LRFN4 IL1A EPHA2 SFRP1 BST2 TAFA5 DKK1 NOTCH2 NLGN1 CHRM2 KIR2DL3 CLEC4M STRA6 ERBB4 KLRC2 JAG1 NR1H2 CLEC2D EPHA1 RORA WNT2B TENM3 MERTK TNFRSF12A ROBO1 LRRTM4 NTRK3 APLP2 LTB SEMA3F AGRN CD47 FPR3 KIR2DL1 CD209 HEBP1 PTPRS CCL14 LPAR1 ESR2 CD320 CD58 CDH5 TNFRSF1B DAG1 DLK1 EPHA7 CCL8 IL1B ESAM EFNA5 CCL3 CCR3 INHA EFNB2 VEGFC NRG4 GAS6 PDGFRA EGFR ROR1 AREG GRM8 CD274 NGFR NOTCH3 VEGFB ANGPT1 BMPR1A SORT1 SEMA4D SEMA6D LRRC4C RSPO3 CNR1 SEMA6A XCL2 SCARA5 BMP5 FGFR1 SELE CD36 LRRC4B ADGRA2 THBS2 SIRPG CXCL16 HLA-E PROCR LILRB2 SEMA3A PLXND1 KLRG1 GRIK2 PSAP ACKR3 NOTCH4 PLAUR TIGIT NOTCH1 DSG2 CD226 TNFSF10 PPARA ADM WNT5B TENM4
Column: 41586_2023_5869_MOESM9_ESM.xlsx-A-gene_b; 41586_2023_5869_MOESM9_ESM.xlsx-B-gene_b; 41586_2023_5869_MOESM9_ESM.xlsx-C-gene_b; 41586_2023_5869_MOESM9_ESM.xlsx-D-gene_b
Caption: Trophoblast interactions enriched by microenvironment (ME) using CellPhoneDB – see Supplementary Table Guide for details

Genes (507): MYCN ZNF808 ZNF714 ISL1 NR1H2 GRHL1 TCF3 ZNF142 HOXB2 NR2C2 ZNF511 PRDM5 REST MGA NCOA3 ATF6 FOXP1 HCFC1 OVOL1 ZNF692 CREB3 ZNF441 SOX5 MAX HMG20B TCF7L2 ZNF552 ZNF487 ZNF592 ZNF277 ZBTB11 ESRRA ZHX3 HIC2 ZNF540 BHLHE41 ESR2 MAFK KLF9 ZBTB7A ZNF423 NR2F6 ZNF785 E2F3 ZNF790 REL GATA3 ZNF75D GATA2 EPAS1 BACH1 ELF5 ZNF425 SNAI1 HMGA2 CHD1 SMARCC1 ZFP42 HMGN3 ZNF69 IRX2 ZNF335 PIN1 IRF1 NFIC GATAD2B ZSCAN21 ZNF717 ZNF765 KMT2A SRF FOXN2 ZBTB4 ZNF254 PRDM16 RAD21 HIF1A RUNX2 UBP1 KLF13 NFYC ZNF253 EZH2 ZNF675 TGIF1 FOXM1 USF2 KLF16 PURA ZSCAN9 ZNF14 ASCL2 ZNF44 ZNF292 ARNT ZNF491 ETV7 ZBTB20 SETDB1 TERF1 TCF7L1 KDM2A HBP1 SMAD3 ZFPM2 HMGA1 HOXC9 ZBTB40 ZNF568 ZNF331 ZNF823 ZNF490 DLX6 ZNF160 STAT5A IKZF1 MYC ZNF302 SREBF2 ZNF641 MYCL HES4 ZNF567 MECOM HIVEP2 LEF1 ZNF121 DNMT1 CHD2 ZFP2 POU2F1 ZNF333 ELK3 SMAD4 ZNF680 ATF4 CREB1 WRNIP1 SETBP1 ADNP ZNF407 CEBPA ZNF644 ZNF440 ZNF581 FOXN3 NFIL3 CUX1 MTF1 ZBTB38 FOSL2 ZNF143 TFDP1 CEBPD HOXB7 HMBOX1 ZNF778 FOXK2 NCOA2 RCOR1 ZNF354A PAX8 HES1 ZNF780A CEBPZ ARID2 ATF1 TEAD1 L3MBTL1 ZNF777 GCM1 YBX1 RUNX1 MAFG ZNF33A RBPJ BBX ZNF90 ZNF512B FOSB TFDP2 SP100 KLF8 TBX1 ZNF585B MECP2 TFAP2C CBFB ZNF512 GLI3 ATF3 NF1 IKZF2 PLAGL1 PPARD YY1 NFKB1 MXD1 MAZ RFX7 STAT2 TFCP2L1 RXRA ELF1 NR3C1 ZNF236 KLF4 PPARG ZNF146 ZBED4 NPAS3 ZNF337 ESRRG CSRNP1 ZNF468 ZNF678 ZNF718 MSX2 TCF7 ZNF100 AEBP2 NFYB LIN54 TFCP2 NFATC3 GRHL2 HIVEP3 GMEB1 ZNF432 ZNF708 NFXL1 TBPL1 EWSR1 HLTF IRF3 CREB3L2 GATAD2A ZNF789 PKNOX1 RREB1 GTF2I ZNF814 EP300 ZNF235 ZNF124 FOXO4 ZNF85 MBD3 ZNF251 NME2 ZNF532 ZNF207 EGR1 TSC22D1 PRDM2 PA2G4 MTA3 FUBP1 SOX14 THRB ZFP82 ELF3 TBX20 DMTF1 YBX3 SOX15 NR1D2 BHLHE40 ZBTB46 ATOH8 ZNF273 ZNF81 DDIT3 NR4A1 NFE2L1 IRX4 ETS2 MEF2A MAFF FOXJ2 ARID3A ELF4 ZFHX3 ETV6 ZNF76 BMAL1 GTF2F1 TEAD3 NR6A1 ZNF24 ZNF208 PBX2 ZNF496 ZKSCAN1 SOX4 ZNF217 ZNF43 RLF ZNF33B MZF1 ZNF780B ZFP64 ZNF518A ZNF93 CDC5L ZNF846 CLOCK ZNF212 SOX13 ZNF141 TRERF1 ZNF721 ZBTB7C BATF3 MXI1 GTF3A IRF9 ZNF26 ZBTB1 NFE2L3 AHRR RFX2 ZNF354B ZNF91 NFIA ZNF22 ZNF451 SKI ZNF169 RELA CTCF ESR1 ZNF571 OSR2 DEAF1 TBX3 MEF2C PURB ZNF398 STAT6 MEIS1 ZNF383 ZSCAN32 CEBPG ZNF573 CEBPB ZNF562 ZNF484 ZFAT ZNF793 ZSCAN5A GLIS3 NFAT5 SATB2 ZNF420 MLXIP E2F4 ZBTB5 KLF5 AHR ZBTB41 ZNF280C BARX2 ZNF652 TFAP2A ZNF736 ZNF577 HIVEP1 ZNF215 IRF7 JUN ZNF445 RFX3 ZNF165 TCF12 STAT3 ZNF569 ZNF570 ZNF462 HES5 THAP6 BNC2 HEY1 FOXJ3 ZNF626 ZNF83 TEAD4 FOXO3 ZXDC SP6 ZNF595 ELK4 KLF2 GTF2B OVOL2 DLX5 DR1 MITF ATF2 BRCA1 KLF10 ZNF25 TEAD2 ZNF611 MBD4 ZNF517 ZNF699 ARID3B HSF1 ATF5 ZNF750 USF1 ZBTB43 PBX4 ZNF117 ZNF600 KLF3 ZFX TET1 PEG3 PBX1 ZBTB44 ZNF655 NR2F2 MLX ARID5B ZEB1 JUND E2F1 GABPA ZNF710 IRF6 DLX4 NCOA1 NFE2L2 GLYR1 ZNF439 ZNF800 BPTF ATF6B THAP7 ZNF561 ZNF3 POU6F2 SP110 KLF6 PRDM4 DLX3 IRF8 ZNF586 ZNF761 TBL1XR1 TAF1 SMARCC2 ETV5 NRF1 ZNF782 ZNF345 ZNF674 LHX2 ZNF654 NFX1 NR3C2 ZNF565 GRHL3 TRPS1 CREB5 RORA TP63 TFEB ETV4 MXD4 ZNF248 HES2 MYBL2 SMC3 KDM5B ZNF148 ZNF431 XBP1 SMAD2 ELF2 SF1 ADNP2 PRDM15 MEF2D STAT1 JUNB THAP1 SP3 ZNF195 FOXK1 FOS ZNF672 TP53 ZNF34 ZNF438 ZBTB35 TSHZ2 ZNF576 CREM FOXO1 MEIS2 IRF2 PRDM10 PBX3 MBD2
Column: 41586_2023_5869_MOESM8_ESM.xlsx-A_AllDonors-TF
Caption: factors that are differentially expressed and active along the EVT differentiation trajectory (Supplementary Table **6**)  TF analysis along trophoblast trajectory – see Supplementary Table Guide for details

Genes (253): ZNF445 TFCP2 ZBTB37 E2F3 PEG3 ZNF717 ZNF100 ZNF708 HMGN3 CTCF RCOR1 NFATC3 IKZF2 CUX1 NCOA1 SREBF2 ETV6 RFX1 ZNF462 SMAD1 POU6F1 ZNF578 ZNF235 ZNF714 BHLHE40 ZNF513 NCOA3 ELK3 ZBTB4 ZNF26 TEAD1 RFX2 ZNF726 FOXK1 ZNF254 SOX13 ZNF528 ZNF133 TFAP2C ZNF790 LIN54 NFAT5 ZNF678 ZBTB43 GLIS3 TCF12 ZNF441 FOXN3 E2F5 FOXN2 FOS ELK4 ZNF208 ZBTB46 ZNF75A ZNF140 FOXO4 ELF3 ZKSCAN1 GRHL2 LHX4 ZNF257 PBX3 BBX ZNF69 BHLHE41 ARID3B BMAL1 RFX7 GTF2I ZFX ETS2 NFYC FOXK2 ZBTB44 JDP2 MYBL2 HMGA1 ZNF721 BATF3 ZNF248 NR1D2 SF1 NPAS3 STAT5A BACH2 NR4A1 ELF1 TFDP1 ZNF518A ZNF718 AEBP2 FOXP2 AHRR ZFHX3 PPARG PPARA ESRRG GLI3 ISL1 ZNF33A SMARCC1 PLAG1 ARNT TET1 CLOCK ZNF44 NR3C2 ZNF91 GATAD2A TCF7L2 ZBTB7C SMAD2 TBX3 TFEB ZNF836 KMT2A ZNF846 FOSB ZNF219 ZNF562 ZNF282 ZBTB35 CHD1 TFAP2A ZNF14 NF1 NR4A3 STAT2 ZNF652 STAT5B CREBL2 NFIA NFATC2 ETV5 REST PBX1 ZSCAN21 ARID5B IRF6 PRDM2 NFE2L3 MEIS1 GATAD2B E2F2 OSR2 FOXM1 GATA6 RXRA RAD21 EZH2 ZNF552 ZNF274 TEAD4 ZNF440 ZNF148 HIVEP2 SMC3 GATA2 WRNIP1 JUN ZBTB38 NFIB CREBZF FOXP1 ZNF791 MYBL1 NR3C1 DNMT1 ZNF93 MYCN ZNF682 ZNF90 TFCP2L1 FOSL2 BPTF CHD2 HOXB3 ATF1 TRERF1 ZFAT HIVEP1 HMG20A SOX4 ZXDC BRCA1 ZNF429 E2F1 DR1 ZNF519 ZNF439 FOXO1 MEIS2 ZNF432 SKI GRHL3 NR6A1 HIC2 KDM5B IRX4 IKZF4 ZNF354B YBX3 E2F7 DLX3 MSX2 ZNF487 ZNF697 NFE2L2 ZNF331 ESR1 GC PKNOX1 BMAL2 ZNF613 ZNF175 BARX2 ZNF124 ZNF614 FOXJ3 ARID2 ZBTB11 DMTF1 ZNF83 RUNX1 MXD4 BNC2 ZNF420 PA2G4 NR2F2 ZNF345 ZNF280D NCOA2 NPAS2 ELF5 RREB1 THRB ZHX2 TFDP2 SCX SOX6 SP6 KLF13 BACH1 HIF1A TSHZ1 TSC22D1 STAT3 MEF2A MBD2 ZFP42 TP63 ZFP2
Column: 41586_2023_5869_MOESM8_ESM.xlsx-B_P13donors-cluster

Genes (239): JUND IRF8 MEF2A ARID3A PAX8 GTF2I DLX3 BACH1 TEAD1 TSC22D1 NR6A1 HLTF FOXP1 NR2C2 PURB GATA3 GRHL3 ZNF846 CREB3L2 HIF1A ZHX3 MBD3 ZFP42 BMAL2 ZNF860 EZH2 ELK3 GRHL1 ZNF25 KDM5B MLXIP STAT1 ZFAT HBP1 TCF3 TP53 BRCA1 MYBL2 FOSL1 KLF8 STAT6 NFXL1 SNAI1 HIC2 TCF7L1 ZNF519 E2F1 PRDM5 GMEB1 KLF2 PLAGL1 GTF2F1 ETV1 SOX13 ZNF420 TFAP4 ETS2 YBX1 GATA2 RCOR1 CREB5 TET1 NFX1 MXD1 ZNF655 ZBTB40 ARNT IKZF3 SMAD3 NPAS2 ZFHX3 TEAD4 HES4 ZNF600 CEBPD IKZF2 RXRA FOXJ3 IRF1 FOXK2 NCOA1 CUX1 SP4 ZNF32 ZNF780A CHD2 MBD2 JUNB GATA6 ZNF487 STAT3 IRX2 FOXO1 KLF7 SETBP1 TCF7L2 KLF5 PBX4 ZNF331 ZBED4 IRX4 SMARCC1 ZNF787 ZNF142 FOXN3 IKZF4 PCGF2 KLF9 SREBF2 FOSL2 ZNF217 KLF13 PA2G4 ZNF254 DMC1 MEIS2 ZNF280D GRHL2 IRF3 ZNF124 LHX4 AHRR ZNF257 SOX4 SMC3 PEG3 ZNF121 CTCF RUNX1 NFKB1 SNAPC4 FOSB LIN54 GLIS3 ETV6 ZNF41 ZNF215 RFX1 TGIF1 TFDP1 ELF1 TRERF1 ZNF578 NFAT5 FOS GATAD2A CEBPB MXI1 HMG20B RAD21 ATF1 ELF3 BACH2 STAT2 NFE2L3 XBP1 GCM1 FOXM1 MAFK BHLHE40 SP140L ZNF813 E2F3 SRF FOXC1 ZNF789 ZNF345 ASCL2 RFX2 THRB E2F7 HMGN3 POU2F1 ZNF562 RFX3 L3MBTL1 ZNF93 RREB1 SREBF1 ELF4 ZNF462 TBL1XR1 KLF6 NFKB2 TEAD3 JDP2 ZNF423 EPAS1 ZNF561 ZNF347 HIVEP3 ZNF169 PML MAZ ZNF100 ZBTB35 ZSCAN21 HIVEP1 ZNF432 PRDM2 SKI TBX1 HSF1 PPARG TFDP2 TEAD2 OSR2 REL ZNF726 ZNF235 PBX3 FOXO3 ATF3 KMT2B ZNF496 FOXN2 RELB GC ZBTB38 E2F2 ZNF83 ELK4 CSRNP2 GTF3A SP110 NFIL3 HCFC1 MXD4 ZNF532 NFYB HMGA2 MNT LHX2 MYCN ZNF451 SP100 HMGA1 NR4A1 ZNF771
Column: 41586_2023_5869_MOESM8_ESM.xlsx-B_P13donors-TF

Paper: PMC10076224
